Paper: PMC9336541 (part 1 of 2)
Gene lists read by software from the paper's tables and supplementary files (Rummagene). Names were converted to human gene symbols, whatever the organism studied; row order is not kept.

Column: Table_11.XLSX-all_profile-Unnamed_6
Caption: and H6-L into eight possible expression profiles (P < 0.05) (Figures 5A,B, 6A–H, and **Supplementary Table S11**)  Click here for additional data file
Genes (1994): A1CF A4GNT AANAT ABCA1 ABCA13 ABCA4 ABCB1 ABCB11 ABCB4 ABCC12 ABCC4 ABCC6 ABCG2 ABCG8 ABHD12B ABHD15 ABI3 ABI3BP ABITRAM ABLIM2 ACADL ACBD7 ACCSL ACE ACE2 ACKR2 ACKR5 ACMSD ACP5 ACP7 ACSM3 ACTA1 ACTL10 ACTL6B ACTN2 ACTN3 ACVRL1 ADAD2 ADAM12 ADAM20 ADAM21 ADAM28 ADAM32 ADAMTS12 ADAMTS14 ADARB1 ADARB2 ADCY10 ADCY5 ADCY8 ADGB ADGRD1 ADGRE2 ADGRE3 ADGRF5 ADGRG3 ADGRG7 ADGRV1 ADIG ADIPOQ ADORA1 ADORA2A ADRA1A ADRA1D ADRA2B ADRB2 ADRB3 ADRM1 AFP AGRP AGT AGXT2 AHR AIG1 AK9 AKAP5 AKR1C1 AKR1D1 ALB ALKAL2 ALOX12B ALOX15B ALPI ALPK3 AMBP AMH AMHR2 AMZ1 ANG ANGPTL1 ANGPTL5 ANGPTL6 ANHX ANK1 ANKDD1A ANKDD1B ANKMY1 ANKRD37 ANKRD55 ANKS1B ANKS6 ANKUB1 ANPEP ANTXRL AOAH AOC2 AOC3 APCDD1L APELA APLN APLP1 APOA4 APOD APOL6 AQP1 AQP10 AQP7 AQP9 ARHGAP4 ARHGAP45 ARHGDIB ARHGEF10L ARHGEF38 ARHGEF6 ARL14 ARL14EPL ARL4A ARMC12 ARMC2 ARMC3 ARMCX3 ARMH1 ARMH4 ARR3 ARRB1 ARRDC5 ARSL ART1 ARX AS3MT ASB15 ASB16 ASB2 ASB4 ASB9 ASCL2 ASCL3 ASIC1 ASIC5 ASPG ASPH ASPRV1 ASTL ASZ1 ATCAY ATP10D ATP1A4 ATP2B3 ATP5MC1 ATP6V1E2 ATP6V1G1 ATP8A1 ATP8B4 AVPR1B AXIN2 AZU1 B3GALT1 B3GAT2 B3GNT4 B4GALT3 BACH2 BAMBI BANK1 BBOF1 BBS1 BCL2 BCO2 BDKRB2 BEAN1 BEST1 BFAR BFSP1 BGLAP BGN BHLHA15 BHLHE41 BLNK BMP15 BMP2 BMP8B BMPER BMX BNIP5 BNIPL BPI BPIFB1 BPIFB2 BPIFB6 BPIFC BRD8 BRICD5 BSND BTBD16 BTBD18 BTK BTN2A2 C11orf42 C11orf65 C11orf96 C12orf56 C16orf46 C16orf54 C16orf86 C16orf95 C19orf84 C1QTNF12 C1QTNF2 C1QTNF5 C1QTNF9 C2 C20orf202 C2orf69 C2orf92 C4BPB C4orf17 C4orf36 C5 C6 C6orf15 C7 C8orf34 C8orf48 C9 C9orf153 CA7 CABP1 CABP4 CABP7 CACNA1A CACNA1B CACNA1F CACNA1I CACNB2 CACNB4 CACNG6 CADM2 CADPS2 CALHM1 CALHM6 CALR CAMK2N1 CAMKV CAND2 CAPN11 CAPN14 CAPS CAPS2 CARD14 CASS4 CATIP CATSPERH CBR1 CBX3 CCBE1 CCDC110 CCDC13 CCDC144A CCDC152 CCDC171 CCDC198 CCDC27 CCDC30 CCDC33 CCDC39 CCDC54 CCDC63 CCDC68 CCDC71L CCDC73 CCDC74B CCDC8 CCDC81 CCDC85A CCDC88C CCL22 CCL27 CCL5 CCM2L CCN4 CCNE1 CCNI2 CCNO CCR1 CCR5 CCR7 CCR8 CCRL2 CD101 CD2 CD200R1 CD27 CD274 CD300A CD300C CD36 CD3G CD40 CD5 CD53 CD6 CD68 CD74 CD79B CD80 CD83 CD8A CDC42BPA CDH15 CDH17 CDH4 CDHR1 CDHR2 CDO1 CDRT4 CDSN CEBPE CEL CELA1 CELA2A CELF3 CELF4 CEP112 CEP295NL CEP70 CEP85L CER1 CES1 CFAP157 CFAP206 CFAP251 CFAP300 CFAP43 CFAP53 CFAP65 CFAP77 CFP CH25H CHAT CHDH CHI3L1 CHI3L2 CHN1 CHODL CHRDL1 CHRM2 CHRM3 CHRNA1 CHRNA10 CHRNA2 CHRNA9 CHRNB2 CHRNB4 CHST11 CHST3 CHST4 CIMAP1A CIMAP2 CIMAP3 CKMT2 CLCA4 CLCN1 CLCN4 CLDN16 CLDN2 CLDN20 CLDN22 CLDN34 CLEC14A CLEC18A CLEC2B CLEC3B CLEC4A CLGN CLIC2 CLIP4 CLMP CLSTN3 CMKLR2 CMPK2 CNMD CNN1 CNNM1 CNTF CNTFR COCH COL11A1 COL11A2 COL13A1 COL14A1 COL15A1 COL16A1 COL1A2 COL24A1 COL2A1 COL4A1 COL4A6 COL6A6 COL7A1 COL9A3 COLEC11 COLGALT2 COLQ COPZ2 CORIN CORO1A COX6B2 COX7B2 COXFA4L2 CP CPA4 CPE CPLX3 CPM CPN1 CPN2 CPNE5 CPNE6 CPO CPPED1 CPT1C CRABP2 CRACR2A CRB2 CRHBP CRIPTO CRISP2 CRYAB CRYBB2 CRYBB3 CSF1R CSF2RA CSF2RB CSF3 CSMD1 CSNK2A2IP CST6 CSTA CTBS CTRB1 CTRB2 CTRL CTSW CTTNBP2 CUBN CWH43 CX3CL1 CXCL1 CXCL11 CXCR2 CXCR3 CXCR4 CXCR6 CYBA CYGB CYP1A2 CYP1B1 CYP21A2 CYP24A1 CYP2C18 CYP2C19 CYP2C9 CYP2J2 CYP2U1 CYP4F22 CYP4V2 CYP8B1 DAAM2 DAO DAPL1 DBH DCAF16 DCDC2B DCLK1 DCSTAMP DDIT4L DDN DDO DDX25 DDX4 DDX43 DEF6 DEFB1 DEFB105A DEMA1 DEUP1 DGAT2 DHRS9 DIO1 DIO2 DIPK2B DIRAS1 DISC1 DISP3 DLG2 DLG4 DLGAP1 DLX4 DMC1 DMKN DMP1 DMRT2 DMRT3 DMRTC2 DNAAF1 DNAAF4 DNAAF8 DNAH14 DNAH7 DNAH9 DNAI1 DNAJA4 DNAJB7 DNAJB8 DNAJC5B DNASE1L2 DNM1 DNMT3L DNTT DOC2B DOCK3 DPEP2 DPEP3 DPPA2 DPPA4 DPRX DPYSL5 DRAXIN DRC7 DRC9 DRP2 DSC1 DSC3 DSE DSPP DTHD1 DTX1 DTX4 DUOX2 DUOXA1 DUSP2 DYNAP DYNLT4 DYSF DZIP1L EBI3 ECM2 EDAR EEF1A2 EFCC1 EFHB EFHC2 EFNB3 EFR3B EGFL6 EGR4 EID1 EID3 EIF2AK2 EIF5 ELFN1 ELFN2 ELMOD1 ELOVL2 EMB EMID1 EML5 EML6 EMP3 ENDOU ENO4 ENPP6 ENPP7 EPB42 EPCIP EPDR1 EPHA10 EPO EPX ERAS ERC2 ERICH6 ERV3-1 ESR1 ESR2 ESRRB EVA1C EXOG EXTL1 EYS F11 F2RL3 F8A1 FAAH FAM111A FAM124B FAM163A FAM167A FAM171A1 FAM171B FAM180B FAM184B FAM187A FAM187B FAM20A FAM227A FAM229B FAM47E FAM81B FAM90A1 FANCC FANCD2OS FAR2 FAT2 FAT4 FBLN7 FBN3 FBP2 FBXL22 FBXO36 FBXO39 FBXO47 FCER1G FCER2 FCGR1A FCGR2B FCMR FCRL5 FCRLA FEM1B FERMT3 FES FEZF1 FGD2 FGD5 FGF11 FGF21 FGF22 FGF9 FGFBP3 FITM1 FLVCR2 FMN2 FMOD FOLR1 FOXB2 FOXC2 FOXE3 FOXL1 FOXL2 FOXRED2 FRG2 FRMD5 FRMPD3 FSD1 FSD2 FST FSTL1 FSTL4 FUT7 FXYD2 FXYD7 FYN FZD10 GABBR2 GABRA2 GABRA4 GABRG2 GABRQ GAL3ST3 GAL3ST4 GALNT15 GAP43 GAPDHS GAPT GARIN1B GARIN2 GARIN3 GARIN4 GARIN5A GARIN5B GAS2 GAS2L2 GASK1A GAST GATM GBA3 GBP5 GBP6 GCG GCGR GCM1 GCNA GCNT7 GDA GDAP1L1 GDPD1 GDPD3 GEM GFRA3 GFRA4 GFY GGT5 GHSR GIMAP8 GJA10 GJA4 GJA8 GJB1 GJB2 GJB6 GJB7 GJC3 GK GK2 GLDC GLDN GLIS1 GLOD5 GLRA1 GLRA2 GLRB GMFG GNAL GNAO1 GNAT2 GNG12 GNG13 GNG8 GNMT GNRH2 GNRHR GOT1 GP1BA GP1BB GP6 GPAM GPAT2 GPBAR1 GPC2 GPER1 GPR132 GPR135 GPR137C GPR141 GPR152 GPR156 GPR158 GPR162 GPR171 GPR173 GPR179 GPR18 GPR20 GPR21 GPR3 GPR32 GPR33 GPR35 GPR52 GPR75 GPR85 GPRASP2 GPRIN1 GRAP2 GREM1 GRID2 GRID2IP GRIP2 GRK7 GRM1 GRM2 GRM3 GRM4 GRM6 GRPR GSDMB GSTM1 GUCA1A GUCA1B GUCA2B GUCY1B1 GUCY2D GULP1 GVQW3 GXYLT2 GZMM H1-1 H1-2 H2AC11 H2AC12 H2AC21 H2AC4 H2AC6 H2BC11 H2BC12 H2BC26 H4C1 HAMP HAPLN2 HAPLN3 HAVCR2 HBQ1 HCAR1 HCK HCST HDC HECW2 HEMGN HEPACAM HEPACAM2 HES2 HGD HGFAC HHATL HHLA2 HIVEP3 HLA-DOA HLA-DOB HLA-DQA2 HLA-DRB1 HOXA13 HOXA2 HOXA3 HOXA6 HOXA9 HOXB7 HOXB8 HOXC6 HPCA HPCAL4 HPSE HPX HS3ST3A1 HS3ST3B1 HSD11B2 HSD17B2 HSH2D HSPB7 HSPB8 HTR2B HTR3C HTR6 HUNK HYAL4 HYDIN ICAM2 ICAM5 IDO1 IDO2 IFITM1 IFITM10 IFNE IFNGR1 IFNL1 IFNL4 IFNW1 IGF1 IGFBP2 IGFBP4 IGIP IGSF1 IGSF6 IGSF9B IHO1 IKZF3 IL12A IL12B IL12RB2 IL15 IL17B IL17RB IL17RD IL17RE IL19 IL21R IL22RA1 IL23A IL2RA IL33 IL34 IL5 IL7 IL9R ILDR1 IMPG2 INCA1 INHBC INKA2 INPP5D INSM1 INSM2 INSRR INSYN1 INSYN2A IQCF1 IQCH IQCN IQUB IRAG1 IRF4 IRF8 IRGC ISL1 ISLR ISLR2 ISM2 ITGA7 ITGAD ITGAM ITGB1BP2 ITGB7 ITIH1 ITIH3 ITIH4 ITK IVL JAKMIP3 JAM2 JAM3 JCHAIN JHY JSRP1 KALRN KANK3 KASH5 KBTBD12 KCND1 KCNE3 KCNG1 KCNG2 KCNG3 KCNH2 KCNH6 KCNJ16 KCNJ5 KCNK13 KCNK15 KCNK9 KCNMA1 KCNMB3 KCNN1 KCNQ1 KCNQ2 KCNRG KCNS1 KCNT1 KCP KCTD8 KDM4D KHDC3L KIAA1614 KIAA2012 KIF19 KIF1A KIF25 KIF5C KIRREL3 KITLG KLB KLF14 KLF8 KLHDC8A KLHDC8B KLHDC9 KLHL13 KLHL40 KLK5 KLK6 KMO KNDC1 KNG1 KNL1 KPNA7 KRABD4 KRT13 KRT15 KRT23 KRT25 KRT32 KRT40 KRT6C KRT83 KRT85 KRTAP10-6 KSR2 LAG3 LAMP5 LAPTM5 LAX1 LAYN LBP LBX1 LCA5L LCK LCMT1 LCN15 LCP1 LCT LCTL LDB3 LDHB LDHC LDLRAD1 LDLRAD2 LDLRAD3 LEFTY2 LENEP LGALS2 LGALS7 LGI1 LGI3 LGR6 LHFPL5 LHFPL7 LHX3 LIFR LILRA6 LILRB3 LIM2 LIME1 LINGO3 LIPI LIX1 LIX1L LKAAEAR1 LMNTD1 LMOD3 LOXL4 LPAR1 LPXN LRFN5 LRG1 LRGUK LRIT3 LRP11 LRP1B LRP2 LRRC10 LRRC10B LRRC14B LRRC26 LRRC32 LRRC34 LRRC39 LRRC4C LRRIQ3 LRRK2 LRRN3 LRRTM2 LSMEM1 LTA LTB LTBP2 LURAP1 LUZP2 LY6D LY6G5C LY6G6F LY6H LYL1 LYPD1 LYPD3 LYRM7 LYVE1 M1AP MAGEA10 MAGEB10 MAGEB16 MAGEB3 MAN2B2 MANSC4 MAP2 MAP3K19 MAP6 MASP1 MASP2 MAT1A MATN2 MBOAT4 MBP MCCD1 MCHR1 MCTS1 MDGA1 MED14 MEF2C MEI1 MEIG1 METTL21C MFAP2 MFAP3L MFAP4 MFNG MFRP MFSD2B MGAM MGAM2 MGARP MGAT4C MGST2 MIOX MIXL1 MKX MLNR MMP14 MMP9 MOCOS MOGAT3 MORN1 MOV10L1 MPIG6B MPL MRAP2 MRC2 MRFAP1L1 MRGPRF MRGPRG MRGPRX2 MROH8 MSH4 MSRA MTCL3 MTERF2 MTMR7 MTMR9 MTX3 MUC16 MUC19 MUC2 MUC3B MUC6 MYADM MYADML2 MYBPH MYBPHL MYH3 MYLK2 MYO15B MYO1A MYO1F MYO7A MYOC MYOM2 MYOM3 MYOZ1 MYOZ3 MYPN MYRIP N4BP2L1 NAALADL2 NAP1L2 NAP1L3 NBEA NBPF6 NCF2 NCKAP1L NCR2 NDUFA2 NEBL NECAB2 NECTIN1 NEFH NEK5 NELL2 NEU2 NEURL3 NEUROD1 NEXN NFAM1 NFATC1 NFE2 NFE2L3 NGFR NHLH2 NIBAN3 NKX2-8 NKX3-1 NLRC3 NLRC5 NLRP1 NLRP3 NLRP6 NMB NME5 NME9 NMNAT3 NMRAL1 NMRK2 NNT NOD2 NOS2 NOSTRIN NOVA2 NOX5 NPFF NPL NPM2 NPPB NPR2 NPTX1 NPTX2 NPY4R NR1H4 NR1I3 NR2E1 NR2E3 NR5A1 NRG4 NRP1 NRROS NRXN3 NSUN5 NT5DC4 NT5E NT5M NTN1 NTN3 NUGGC NUP210L NUP42 NUTM2B NXF2 NXF3 NYX OAS1 OASL OAZ3 OBSL1 OC90 OCM ODAD2 OFD1 OGDHL OGN OPN1LW OR10A4 OR10AC1 OR10AD1 OR10C1 OR11H12 OR13A1 OR13J1 OR1A1 OR1I1 OR1J1 OR1J4 OR1L1 OR1L8 OR2A1 OR2A5 OR2AE1 OR2D3 OR2G6 OR2S2 OR4A47 OR4D9 OR4F15 OR4F21 OR4F3 OR4F6 OR4K2 OR4K5 OR4L1 OR4M1 OR4N4 OR51I1 OR52W1 OR5K1 OR6C3 OR6Q1 OR7A17 OR9I1 OSM OTOP3 OTOS OTUD7A OTX2 OXCT2 OXTR P2RX2 P2RX3 P2RX5 P2RY11 P2RY14 P3H4 PABPC1L PACRG PADI3 PAG1 PAPPA PAPPA2 PAQR7 PAQR9 PARP15 PATE3 PAX4 PBDC1 PBX1 PCDH12 PCDH15 PCDH19 PCDH8 PCDHA10 PCDHA7 PCDHB11 PCDHB4 PCDHGA3 PCDHGA6 PCDHGA7 PCDHGA8 PCDHGA9 PCDHGB1 PCDHGB4 PCDHGB5 PCDHGB6 PCED1B PCNX2 PCP2 PCP4L1 PCSK1 PCSK4 PDCD1 PDE1A PDE1B PDE2A PDE3A PDE4DIP PDE6B PDE6G PDGFRL PDLIM3 PDLIM4 PDPR PDX1 PDZD2 PDZK1 PEAK3 PEBP4 PENK PFN3 PFN4 PGBD2 PGC PHETA2 PHF24 PHF7 PHOSPHO1 PHYHIPL PI3 PIEZO2 PIK3R5 PIK3R6 PINLYP PIPOX PITPNC1 PJVK PKDREJ PKHD1L1 PKIA PKLR PKNOX2 PKP1 PLA2G12B PLA2G1B PLA2G4A PLA2G4D PLA2G4E PLAC8L1 PLAT PLCB4 PLCD4 PLCH1 PLCL2 PLCXD1 PLCXD3 PLEKHB1 PLIN1 PLIN4 PLPP3 PLPP7 PLPPR4 PLXNC1 PMP22 PNMA5 PNMA8B PNMT PNOC PNPLA3 PODN POF1B POLN POM121L2 PON1 POPDC1 POPDC3 POU1F1 POU2AF1 POU2AF3 POU2F2 POU5F1 PPARA PPIE PPIL6 PPM1E PPP1R16B PPP1R3F PPP1R42 PRAP1 PRDM5 PRDM8 PRDM9 PRG4 PRKAG3 PRKAR1B PRKD1 PRND PRODH2 PROM1 PRR30 PRRT1 PRSS38 PRSS54 PRSS57 PRXL2A PSD2 PSPN PTAFR PTCRA PTGDR2 PTGDS PTGER1 PTGIR PTGIS PTGS2 PTH PTH1R PTH2 PTH2R PTP4A3 PTPN22 PTPN5 PTPRD PTPRN PTPRN2 PTPRS PTPRZ1 PTX4 PVRIG PWWP3B PXDN PXT1 PYCARD PYGM QPCT QPRT QRFP QRICH2 R3HCC1 R3HDML RAB26 RAB33A RAB37 RAB3C RAB3IL1 RAB6B RADIL RAG1 RANBP3L RARRES1 RASAL3 RASEF RASGEF1C RASGRP2 RASGRP4 RASL10A RASL11A RASSF4 RAX2 RBP3 RBP4 RBP5 RBPJL RDH12 REELD1 REP15 REPS2 RET RFLNA RFX4 RFX8 RGL1 RGL3 RGS10 RGS14 RGS20 RGS4 RHAG RHBDL2 RHO RIMBP3 RIPOR2 RIPPLY1 RIPPLY3 RNASE4 RNF125 RNF150 RNF151 RNF152 RNF168 RNF17 RNF182 RNF186 RNF207 RNF208 RNF39 ROBO3 RORA ROS1 RPGRIP1 RPL11 RPL3L RPL7A RPS4X RRH RS1 RSAD2 RSPH6A RSPH9 RSPO1 RTL10 RTL5 RUFY4 RUNDC3B RUNX3 RWDD1 RXFP2 S1PR4 S1PR5 SAA1 SACK1E SAG SALL1 SAMD11 SAMD13 SAMD15 SATB1 SATL1 SAXO4 SCAND3 SCARA3 SCARF1 SCD5 SCGB1C1 SCMH1 SCML4 SCN2A SCN2B SCN8A SCNN1G SCP2D1 SCRG1 SCX SDR16C5 SEC16B SEC31B SELENOW SELPLG SEM1 SEMA3E SEMA3G SEMA5A SEMA5B SERPINA11 SERPINC1 SERTAD4 SESN1 SETD4 SFRP5 SFTPB SH2D7 SH3GL2 SH3TC2 SHANK2 SHD SHISAL2A SI SIGLEC14 SIGLEC15 SIGLEC5 SIRPB1 SKIDA1 SLA2 SLAIN1 SLAMF8 SLC10A1 SLC10A6 SLC12A3 SLC12A5 SLC12A8 SLC13A1 SLC13A3 SLC13A5 SLC15A3 SLC17A1 SLC17A2 SLC18A2 SLC22A12 SLC22A13 SLC22A4 SLC25A2 SLC25A45 SLC26A4 SLC26A7 SLC26A8 SLC26A9 SLC27A2 SLC27A5 SLC27A6 SLC28A1 SLC30A10 SLC30A8 SLC35F1 SLC35G2 SLC43A1 SLC44A5 SLC45A2 SLC47A2 SLC4A4 SLC4A5 SLC51B SLC6A12 SLC6A17 SLC6A3 SLC6A4 SLC6A5 SLC6A6 SLC7A2 SLC7A3 SLC7A9 SLC8A2 SLC9A9 SLC9B2 SLCO2B1 SLCO3A1 SLCO4A1 SLITRK2 SMC1A SMIM1 SMIM10L2A SMIM15 SMIM17 SMKR1 SMTNL2 SNAP91 SNPH SNX22 SNX31 SOAT2 SORL1 SOX10 SOX17 SOX18 SOX3 SOX30 SPAG11B SPAG16 SPAG8 SPATA31E1 SPATA31F3 SPATA46 SPATS1 SPDEF SPDYA SPDYC SPEG SPIB SPIC SPIN2A SPIN3 SPMAP1 SPMIP10 SPMIP4 SPMIP6 SPMIP9 SPO11 SPOCD1 SPRY3 SPRY4 SPTA1 SPTBN5 SRCIN1 SRGAP3 SRPK3 SRPX2 SSTR1 ST3GAL5 ST6GALNAC1 ST8SIA5 ST8SIA6 STAB2 STAC3 STAR STARD8 STEAP3 STEAP4 STKLD1 STMP1 STPG4 STRA6 STRC STRIP2 STS STYK1 SV2A SYBU SYCP2L SYN3 SYNDIG1 SYNE4 SYNGR4 SYNPO2L SYP SYT1 SYT11 SYT12 SYT2 SYTL3 SYTL5 TAC4 TACC1 TACR1 TACR2 TAF7L TAGAP TARS3 TAT TBR1 TBX15 TBX19 TBX4 TBXA2R TBXAS1 TCAP TCEAL1 TCEAL2 TCEAL8 TCF24 TDRD1 TDRKH TENM2 TENT5D TESC TEX11 TEX13A TEX22 TEX46 TFAP2C TFEC TFPI TFR2 TG TGFBR3L TGM3 TGM5 TH THEMIS2 THY1 TIAM2 TIGD1 TIGIT TINAG TIPE2 TIPE3 TKTL1 TLE6 TLL1 TLL2 TLR2 TLR4 TLR5 TLR7 TLR9 TLX1 TLX2 TM4SF18 TM4SF19 TM4SF4 TM4SF5 TM6SF1 TMC1 TMC5 TMC7 TMCO2 TMED6 TMEFF1 TMEM117 TMEM121B TMEM151A TMEM158 TMEM163 TMEM171 TMEM178B TMEM182 TMEM190 TMEM202 TMEM204 TMEM212 TMEM213 TMEM221 TMEM232 TMEM236 TMEM244 TMEM252 TMEM253 TMEM255A TMEM266 TMEM37 TMEM47 TMEM61 TMEM74 TMEM82 TMEM95 TMIGD1 TMIGD2 TMPRSS13 TMTC1 TNC TNFRSF13B TNFRSF17 TNFSF13B TNFSF15 TNIP3 TNNT2 TNNT3 TOGARAM2 TPPP2 TREH TRIM10 TRIM40 TRIM43 TRIM46 TRIM64 TRIM67 TRIM72 TRIML2 TRPC4 TRPC5 TRPM1 TRPM2 TRPM6 TRPM8 TSGA10 TSGA13 TSHR TSPAN32 TSPAN5 TSPEAR TSPYL1 TSSK1B TSTD1 TTC16 TTC29 TTC32 TTC36 TTC6 TTLL11 TTLL6 TTLL7 TTLL8 TTPA TUBA8 TUBAL3 TUBB2A TUBG1 TVP23A TYROBP UBAP1L UBD UBL4B UBL5 ULBP2 UMOD UNC5C UNC80 UPB1 USH1G VAC14 VAV1 VIT VPREB3 VSIG1 VSIG2 VSNL1 VTN VWA2 VWA3A VWA3B VWA5B2 VWF WAS WDR27 WDR31 WDR64 WDR87 WDR88 WDR97 WFIKKN2 WIPF3 WNT1 WNT10A WNT3A WNT4 WNT8A WSCD2 WT1 WWC3 XAF1 XCR1 XG XIRP1 YBX2 YWHAQ ZACN ZAN ZAP70 ZAR1L ZBBX ZBED2 ZBTB32 ZC3H12D ZCCHC3 ZCWPW1 ZCWPW2 ZDHHC11 ZDHHC19 ZEB1 ZFP57 ZFP82 ZIM2 ZMAT1 ZMYND10 ZNF132 ZNF135 ZNF141 ZNF157 ZNF17 ZNF177 ZNF211 ZNF251 ZNF268 ZNF282 ZNF311 ZNF33B ZNF365 ZNF37A ZNF394 ZNF416 ZNF419 ZNF474 ZNF500 ZNF503 ZNF510 ZNF564 ZNF567 ZNF568 ZNF583 ZNF587 ZNF618 ZNF662 ZNF677 ZNF683 ZNF704 ZNF718 ZNF750 ZNF766 ZNF772 ZNF789 ZNF8 ZNF835 ZNF836 ZNF879 ZP3 ZPLD1 ZSCAN5B

Column: Table_4.XLSX-2-Unnamed_18
Caption: The most DEGs were identified from C to L (Figures 1A–D and Supplementary Tables S2–**S4**)  Click here for additional data file
Genes (1027): A2M ABCA2 ABCC5 ABHD10 ABHD14B ABL1 ABLIM3 ABTB2 ACAP3 ACIN1 ACKR3 ACOX3 ADAMTSL4 ADGRL2 ADI1 ADM ADNP ADORA2B ADSS1 AFDN AGO1 AGO4 AGR2 AHNAK AIFM2 AJUBA AK4 AKAP8 AKNAD1 AKR1C1 AKR1C3 AKR7A2 AKT1S1 ALDH1L2 ALDH3A2 ALDOC ALS2CL AMOTL1 ANKH ANKRD13A ANKRD17 ANKRD29 ANKRD37 ANKRD65 ANO1 ANXA2R AOPEP AP1G1 AP1G2 AP3D1 AP5B1 APBB2 APOA1 APOE APOL3 AQP3 ARAP3 ARFRP1 ARHGAP1 ARHGAP23 ARHGEF2 ARHGEF26 ARHGEF4 ARID1A ARK2N ARLN ARRDC2 ARRDC3 ARRDC4 ASMTL ASNS ATF3 ATOSB ATP12A ATP1B1 ATP2B1 ATP6V1E1 ATXN7L3B AURKB AVIL B3GALNT1 B3GALT6 B3GNT2 B3GNT3 B4GALT5 BAP1 BCL2L15 BICD1 BIRC3 BLTP2 BLVRA BLVRB BMAL2 BNIP3 BOC BOLA3 BORCS5 BORCS8 BTG3 BYSL C15orf62 C1RL C1orf115 C2CD2 C3orf52 C6orf120 C6orf132 CA5A CABLES1 CACNB3 CALR CAPN1 CAPN5 CARD10 CCDC80 CCDC97 CCN1 CCND3 CCNG2 CCNYL1 CD1D CD248 CDC34 CDC42BPG CDC42EP1 CDC42EP2 CDH6 CDK12 CDKN2D CDKN3 CDS1 CEACAM1 CEACAM19 CEACAM5 CENPB CEP85 CES3 CFAP410 CFAP54 CFL2 CFTR CGNL1 CHAC1 CHD3 CHD8 CHFR CHKA CHPF CIAO2B CKAP4 CLCA1 CLCN2 CLDN3 CLDN6 CLEC11A CLIC4 CLN8 CMTR1 CNNM4 CNOT12 CNPY4 COBLL1 COQ6 COQ8A CP CPNE1 CPSF6 CPTP CREB5 CREG1 CRELD2 CRIP1 CRISPLD2 CSF1 CSRP2 CSTF3 CTDSP2 CTDSPL CTH CTXN1 CUL7 CXCL16 CXCL8 CYP2W1 CYP51A1 DAB2 DAG1 DAPK1 DAPK3 DCAF6 DCAF8 DCBLD2 DDIT3 DDIT4 DDX17 DDX3X DDX47 DDX5 DEF8 DENND2C DENND6B DEPDC7 DERL3 DGKZ DHDH DHRS11 DHX36 DICER1 DIDO1 DIP2A DIPK2A DIRAS3 DLGAP2 DLL4 DNAJC11 DOP1B DQX1 DSG3 DTNA DUSP1 DUSP5 DUSP8 DVL3 E2F4 ECD ECHDC2 ECM1 EDC3 EDN1 EFNB1 EGFR EGR1 EGR2 EGR3 EHD3 EHD4 EIF4EBP2 EIF4G1 EIF4G2 EIF4G3 EIF5 ELF4 ELMO1 ELMO3 ENDOD1 ENTPD5 ENTPD8 EOGT EP300 EPHB2 EPHB3 EPHX1 EPN2 EPN3 EPPK1 EPS8L1 ERBB2 ERBB3 ERCC3 EREG ERO1A ERP44 ETV4 EVI5L EVPL EXOSC4 EXTL3 EZH2 F2 FAAH FADD FAM110C FAM177A1 FAM20C FAM3D FASN FBRSL1 FBXL14 FERMT1 FGFR3 FHDC1 FICD FIZ1 FKRP FLCN FLRT2 FLRT3 FOS FOXJ1 FOXP4 FOXQ1 FREM2 FRMD4B FSCN1 FTL FUS FXYD3 FZD4 G6PD GABARAPL1 GABRP GADD45A GADD45B GADD45G GALK1 GALNT16 GALNT18 GAN GAPDH GATA2 GBE1 GCK GCLC GCLM GCSH GDE1 GDF15 GFER GHR GJB3 GLIS2 GLUL GLYR1 GM2A GMFB GNA15 GNG2 GOLM2 GPAT3 GPATCH4 GPD2 GPN3 GPRC5C GRHL2 GSR GSTA1 GSTA2 GSTA4 GSTO1 GTF2I GTPBP2 GTPBP4 GXYLT1 H2BC21 HABP4 HAPLN4 HAS3 HCFC1 HDHD2 HEATR1 HECA HECTD4 HERC5 HERPUD1 HERPUD2 HES4 HEXB HEXIM1 HID1 HILPDA HINT3 HIPK2 HLA-A HLA-B HMBOX1 HMCES HMGB2 HMMR HMOX1 HNF4A HNRNPR HNRNPU HOGA1 HOXC13 HPRT1 HSD11B1 HSD17B6 HSDL2 HSP90B1 HSPA1B HSPA5 HSPA6 HSPB1 HTT HYAL2 HYOU1 ICAM1 ICMT ID1 ID2 ID3 ID4 IDI1 IER3IP1 IFI16 IFI27L2 IFI6 IFITM1 IFNGR2 IFRD1 IFRD2 IGFBP5 IGSF23 IGSF9 IL17D IMP3 IMPDH1 INF2 ING5 INHBB INHBE IQCE IQGAP3 IRAK2 IRF2BP1 IRF2BP2 IRF2BPL ISG15 ITGA2B ITGA5 ITGA9 ITGB6 ITPK1 JCAD JDP2 JMY JUN JUNB KANK1 KANK2 KATNAL1 KATNB1 KAZALD1 KBTBD6 KCNH3 KCNQ5 KCTD9 KDM4A KDM5B KIAA0930 KIF21A KIF21B KIF9 KLF11 KLF6 KLHL21 KLHL30 KLK4 KMT2B KMT2D KNSTRN KRT17 LARP4 LAT2 LCMT2 LDHA LEMD2 LEMD3 LENG9 LETM1 LGALS8 LGALS9 LGI2 LIMA1 LIPG LMO4 LONRF3 LOXL2 LRP1 LRRC17 LSM4 LSS LTBP3 LTBR LURAP1L LY6G6C LY96 LYPLA2 M6PR MACF1 MAGI3 MAGT1 MAL MALT1 MAN1C1 MANF MANSC1 MAP2K1 MAP2K3 MAP2K6 MAP3K14 MAP3K8 MAPT MAZ MBD3 MCM3AP MCM6 MCTS1 ME1 MED1 MED12 MEGF8 MEN1 MET METTL1 METTL25B MGMT MIB2 MICAL1 MICALL1 MICALL2 MICB MLLT11 MLLT6 MLX MLXIP MMP13 MMP15 MMP7 MOGS MORC3 MOSPD2 MOV10L1 MPHOSPH8 MPP1 MPRIP MRAS MRPL10 MRS2 MRTFB MSX2 MT-CYB MT-ND2 MT-ND3 MT-ND4 MT-ND4L MT-ND5 MT-ND6 MTCH1 MTHFD1L MTHFD2 MTMR11 MTRR MTSS1 MUC1 MUS81 MVK MXRA5 MYBBP1A MYCN MYRF NAB2 NACC1 NADSYN1 NAMPT NANS NASP NBL1 NCCRP1 NCKAP5 NCOA5 NDRG1 NDST1 NDST2 NECTIN3 NEK6 NEK9 NES NFE2L1 NFIL3 NFKB2 NFKBIA NFKBIE NFYB NIT2 NMRAL1 NOM1 NOP14 NOP2 NOP9 NOTCH3 NOXO1 NPC1 NPC2 NR2F6 NR4A1 NSMF NSUN4 NUAK1 NUAK2 NUCLEOLIN NUDT4 NUMBL NUP50 ODAD4 ODC1 OGFOD2 OGT OLFML2A ORAI2 ORMDL1 OSBPL2 OSER1 OSGIN1 OSR1 OSR2 OTULIN P2RY2 P4HA1 PAIP2B PALMD PANX2 PAPSS2 PARD3B PARP2 PARP3 PBK PC PCDH7 PCGF3 PCNT PCNX3 PCSK6 PCSK7 PDE6D PDGFB PDGFRB PDIA3 PDIA6 PDP2 PDPK1 PDPN PDXDC1 PEX11A PFDN2 PFKFB3 PGAM2 PGD PGK1 PGM1 PGM2 PHACTR2 PHACTR4 PHF11 PI4K2A PI4K2B PIGO PIGZ PIK3IP1 PIM1 PITPNM2 PKD2 PKP2 PKP4 PLAU PLAUR PLEKHA8 PLEKHF1 PLEKHG4B PLEKHG6 PLET1 PLIN3 PLLP PLPP2 PLS3 PLXDC2 PLXNA1 PLXNB1 PLXNB2 PMAIP1 PMEPA1 PMFBP1 PMM2 PNPLA6 PODXL POGZ POLH POLR1B POLR1G POLR2L POM121 PON2 PPA1 PPCS PPFIA1 PPL PPM1J PPM1K PPP1R10 PPP1R13L PPP1R15A PPP3CC PPP6R1 PPP6R3 PPRC1 PPT2 PRDX1 PRICKLE2 PRNP PRP4K PRR14L PRR36 PRRG1 PRRG4 PRRT1B PRSS12 PRSS22 PRSS35 PRTFDC1 PSAPL1 PSAT1 PSMB8 PSMB9 PSPC1 PTCD3 PTDSS2 PTGER4 PTK7 PTOV1 PTPN14 PWP2 RAB11FIP3 RAB11FIP5 RAB1B RAB22A RAB34 RAB36 RAB3B RAB7B RABL6 RAPH1 RASGRP1 RASSF1 RBBP8NL RBM47 RCAN1 RENBP REPS2 RFTN1 RFX5 RGMB RGS2 RGS3 RHEX RHOC RHOT2 RHPN1 RHPN2 RIMKLA RIPK1 RND1 RNF114 RNF13 RNF166 RNF19B RNPEP ROGDI RPA2 RPUSD1 RRAS RRP1 RRP12 RSRC2 RTKN RUNDC1 RWDD2A S100A12 SACK1D SAP30L SCARB1 SCD SCG2 SDCBP2 SDF2L1 SEC16A SEL1L3 SELENOK SERINC2 SERPINB6 SERPINE1 SERTAD1 SESN2 SETBP1 SF1 SF3B4 SFI1 SFN SFPQ SFXN3 SGPP2 SH3BP5L SH3PXD2B SHROOM3 SHROOM4 SIAH2 SIGLEC11 SKI SLC16A12 SLC19A1 SLC25A10 SLC25A20 SLC25A23 SLC25A4 SLC25A44 SLC26A2 SLC29A3 SLC2A2 SLC2A6 SLC30A3 SLC35A4 SLC35D2 SLC38A2 SLC38A3 SLC41A1 SLC44A4 SLC45A4 SLC46A1 SLC46A3 SLC66A2 SLC67A1 SLC7A7 SLPI SLX1A SMAD6 SMAP2 SMCHD1 SMIM19 SMOX SMPD4 SMPDL3B SNAI1 SNAPC4 SNRNP48 SNTB2 SNX19 SOCS3 SON SOS2 SOX2 SOX4 SPHK2 SPTBN2 SRCAP SRPRB SRSF1 SRSF2 SRSF3 SRSF5 SRSF6 SRSF7 SRXN1 SSBP3 SSBP4 STARD6 STAT5B STC2 STK17B STK35 STOM STPG1 STX7 SULF1 SULF2 SYNC SYNE1 SYS1 SYTL1 SYTL2 SZT2 TACC2 TAF1D TANGO2 TAOK3 TAP1 TAPBP TASOR TASOR2 TBC1D16 TBL3 TCIM TCTN1 TEC TENT4A TEP1 TES TFCP2L1 TFDP2 TFIP11 TFRC TGFB1 TGFBRAP1 TGM1 TGM2 THSD4 TICAM1 TIGD1 TIGD5 TIMP1 TIMP4 TINAGL1 TM7SF2 TMEM106A TMEM125 TMEM14A TMEM151B TMEM184B TMEM50B TMEM63A TMEM63B TMEM65 TMEM70 TMEM92 TMPRSS2 TMPRSS4 TNFAIP2 TNFAIP3 TNFRSF1A TNFRSF21 TNFSF9 TNIP1 TNNC1 TNNI3 TNRC18 TNRC6C TNS1 TNS3 TOB2 TOM1L1 TP53BP1 TP53I13 TPI1 TPPP3 TRAF1 TRAM2 TRANK1 TRAPPC6A TRIB1 TRIB3 TRIM56 TRIM71 TRIM8 TRIT1 TRMT2A TRMT9B TRPC6 TRPV2 TRRAP TRUB2 TSC1 TSC22D1 TSC22D2 TSLIG3C TSPAN1 TSPAN12 TSPAN13 TSPYL2 TTC13 TTC9 TTI2 TTN TUBB2A TUSC2 TWSG1 TXLNA TXN TXNDC12 TXNIP TXNRD1 UBE2J2 UCK1 UGP2 UHRF1 UIMC1 UPK3B URB1 URB2 USP24 USP53 UTP14A UTP20 UTP23 VASN VILL VIM VPS13B VPS29 VPS35L VSIR VTCN1 VWA7 WBP1L WDR4 WDR73 WDR77 WNT5B WNT7B WWC1 XKR8 XRN2 YIF1B YPEL2 YPEL4 ZBTB10 ZBTB47 ZC3H4 ZCCHC14 ZDHHC14 ZDHHC20 ZDHHC3 ZFAND2A ZFAND5 ZFHX2 ZFHX3 ZGPAT ZMYM2 ZNF213 ZNF219 ZNF23 ZNF316 ZNF322 ZNF358 ZNF362 ZNF629 ZNF697 ZNHIT1 ZNHIT6 ZWILCH
